Gene lists read by software from the paper's tables and supplementary files (Rummagene). Names were converted to human gene symbols, whatever the organism studied; row order is not kept.

Genes (39): CREB1, E2F1, ELK1, ELK4, FOXC1, FOXD1, FOXF2, FOXI1, FOXL1, GABPA, GATA2, GATA3, HLF, HNF1A, IRF1, IRF2, MAX, MEF2A, NFIL3, NFKB1, NHLH1, NR2F1, PPARG, REL, RELA, RORA, RREB1, RUNX1, SOX9, SP1, SPI1, SPIB, SRF, SRY, TBXT, TFAP2A, TP53, USF1, YY1
Column: pone.0055521.s002.xlsx-Sheet1-TF_NAME
Caption: sites in human proximal promoters based on 64 vertebrate PWMs in JASPAR [22] (see **Table S1**)  The list of JASPAR vertebrate PWMs used in our study. ID is the same as in JASPAR database. # Hits represents the number of qualifying binding sites we recovered per PWM. For 15 PWMs we did not get any binding site data, so these were excluded from further analysis. The PWM length for the 64 PWMs with binding sites is indicated.(XLSX)  Click here for additional data file

Genes (31): CREB1, ELK1, ELK4, FOXC1, FOXF2, FOXI1, FOXL1, GABPA, HLF, HNF1A, IRF1, IRF2, MAX, MEF2A, NFIL3, NFKB1, NHLH1, NR2F1, PPARG, REL, RELA, RORA, RREB1, RUNX1, SOX9, SRF, SRY, TBXT, TFAP2A, TP53, USF1
Column: pone.0055521.s003.xlsx-tableS2mod_csv-TF_NAME
Caption: deemed significant with an estimated false discovery rate of 5% (see Figure S1 and **Table S2**)  List of 315 co-evolving position-pairs that were deemed significant. “Scope” and “Begin Position” together define the coordinates of the position-pairs on the PWM. For example, Scope = i and Begin Position = j implies that the position-pair is (j, i+j).(XLSX)  Click here for additional data file

Paper: PMC3568137
